Paper: PMC9898794
Gene lists read by software from the paper's tables and supplementary files (Rummagene). Names were converted to human gene symbols, whatever the organism studied; row order is not kept.

Column: mmc9.txt--Name
Caption: TableS9
Genes (365): AARS1, ACO2, ACSL3, ACTBL2, ACTR3, ADPRS, AGO2, AHCY, AHSA1, AK2, AK4, AKT1, ALDH18A1, ALDH9A1, ANLN, ANP32A, ANXA11, ANXA3, ANXA5, APP, ARF1, ARHGAP18, ARHGDIA, ARHGEF16, ARHGEF7, ARL1, ARPC1B, ARPC3, ARPC4-TTLL3, ATP5F1A, ATP5F1B, ATP5F1C, ATP6V1A, BAG3, BLVRA, BPNT1, CALU, CAPG, CARS1, CAVIN3, CCDC12, CCDC50, CCDC6, CCT6B, CDC123, CDC42, CDC42BPB, CDK1, CDK11B, CDYL, CENPF, CEP170B, CFDP1, CHEK1, CHMP3, CIAPIN1, CLIP1, CLU, COPA, COPG1, COPS5, CORO1B, COTL1, CPSF1, CRIP1, CTBP2, CTNNA2, CUL4B, CYB5R3, CYRIB, DARS1, DAZAP1, DCP1A, DCPS, DCTN3, DCTPP1, DDAH1, DDX47, DHFR, DHRS4, DLAT, DLG1, DLGAP5, DNAJA1, DNAJB1, DNAJB11, DNAJB4, DNAJC2, DNAJC7, DPYSL3, DST, DTYMK, DYNC1H1, DYNC1LI1, ECE1, ECHS1, EDC4, EDF1, EFHD2, EIF2A, EIF4A1, EIF4A2, EIF4G2, ELP1, ENAH, ENO1, ENO3, EPB41L2, ERC1, ERO1A, ERP29, ERP44, EXOC7, FAM3C, FDPS, FDXR, FEN1, FERMT2, FH, FIP1L1, FKBP4, FKBP5, FOSL1, GBE1, GFPT1, GLOD4, GMFB, GNB1, GNE, GOLGB1, GOT2, GRHPR, GSTP1, GTF3C4, H2AC6, HADHA, HAT1, HIBCH, HMGN1, HMOX2, HNRNPUL2, HPF1, HSBP1, HSD17B4, HSPA1A, HSPB1, HSPBP1, IDH3A, IDH3B, IDH3G, IL18, ILKAP, ISYNA1, ITGA2, JPT2, KIFBP, KLC2, KLC3, KRR1, LACTB2, LAMC1, LAMC2, LAMTOR1, LETM1, LIG1, LONP1, LSM3, LSM8, LTA4H, LYPLA1, MACROH2A1, MAD1L1, MAP1LC3B, MAPRE1, MATR3, MCM4, MCM6, MCM7, MDC1, MEA1, MED10, METTL2B, MIF, MLYCD, MOB4, MPI, MRPS21, MRPS27, MSN, MT2A, MTHFD1, MTHFD1L, MYBBP1A, MYH10, MYL6B, NAA30, NARS1, NAXE, NDRG1, NDUFS1, NFKB2, NHLRC2, NLN, NOP9, NOSIP, NPEPPS, NQO1, NRDC, NSF, NT5DC3, NUCKS1, NUP155, NUSAP1, NUTF2, ODC1, OGDH, OSBP, OTUB1, OTUD4, P4HA2, PAFAH1B1, PAFAH1B3, PAK2, PARP1, PBK, PCBD1, PDLIM2, PDS5A, PFAS, PFDN1, PFKL, PGM1, PGM3, PHB2, PHGDH, PHPT1, PKN2, PNP, PNPT1, POLDIP3, POLR3C, PPAT, PPFIBP1, PPIB, PPID, PPP1R10, PPP5C, PPP6R3, PRDX5, PREP, PRKACA, PRKRA, PRRC2C, PSAP, PSAT1, PSMC5, PSME2, PTPN12, PTPRF, QDPR, RABGEF1, RABGGTA, RAC1, RALA, RANBP9, RAP1B, RAP1GDS1, RBM28, RBM3, RCC2, RECQL, RHEB, RING1, RNF214, RNF40, RNPEP, ROCK2, RPA1, RPL23A, RPL30, RPN1, RPP14, RPRD1B, RPS15, RPS4X, RTCB, RTRAF, RUVBL2, S100A11, SARS1, SBNO1, SCFD1, SEC13, SEC23B, SERPINB9, SERPINH1, SH2D4A, SH3BP5L, SLC29A1, SMARCA5, SMC2, SNRPG, SOD2, SPC24, SPECC1L, SPEN, SRP54, SSBP1, STIP1, SUMO1, SUMO2, SUPT16H, SYMPK, TARS1, TBC1D15, TBCA, TBCD, TFDP1, TFRC, THOC7, TIMM10, TKT, TNIK, TOMM5, TOP1, TPX2, TRA2A, TRIP10, TRMT10C, TSLIG3B, TSN, TTC4, TTLL12, TUBB3, TUBB8, TUFM, TXNDC17, TXNDC9, TXNL1, UACA, UBA3, UBE2H, UBE2M, UBLCP1, UBTF, UBXN7, UCHL3, UQCRC2, UQCRH, USP15, USP47, VPS26A, VPS29, VPS4B, WAPL, WARS1, WASHC2C, WDR43, WDR54, XPNPEP1, XPO1, XRCC4, YJU2, YY1, ZFP91

Column: mmc6.txt--Name
Caption: TableS6
Genes (113): AIFM2, ANLN, AP2S1, APP, ARHGAP4, BAG3, BLTP3B, BRAT1, CDK1, CDK11B, CDK5, CDK6, CDYL, CHEK1, CLU, CNOT10, COG7, COL6A1, CSNK1D, CST6, D2HGDH, DDX49, DNAJA1, DNAJA4, DNAJB1, DNAJB4, DOCK1, DOCK5, DPH6, EDRF1, ETFDH, FBXL18, FLVCR1, FOXO3, FSD1, FTSJ1, GLUL, GNPAT, HERC4, HSPA1A, HSPA6, HSPB1, HSPH1, ID1, IGHMBP2, ITFG2, KHDC4, KIF14, KLHDC3, KLK6, LETM2, MAP2K3, MARK3, MDN1, METTL13, MIOS, MRPL57, MSLN, MTERF3, NAF1, NCAPG2, NDC80, NDUFB1, NEDD8, NTSR1, NUB1, NUDT19, NUSAP1, OCIAD2, ODC1, OIP5, P4HA2, PANK4, PHLDA2, PPIE, PRKACB, PRPF39, PSAT1, PTPRF, PTPRG, RAB3D, RHEB, RHOG, RNGTT, SCFD2, SEH1L, SENP3, SMU1, SORBS1, SPAST, SPINDOC, STAT2, STK38L, TADA2A, TAP2, TFDP1, THBS1, TIFA, TNFRSF10A, TRAPPC9, TRIM16, TXNL4B, UBL7, VPS51, WDR45, WDR54, WDR6, WRAP73, WWTR1, ZC2HC1A, ZFAND2A, ZNF148, ZNF768

Column: mmc10.txt--Name
Caption: TableS10
Genes (62): ACTR3, AGO2, ANLN, ARHGEF16, ARPC4-TTLL3, ATP5F1A, ATP5F1B, ATP5F1C, BAG3, CARS1, CCDC12, CDC123, CDC42, CDK1, CLU, COPA, DNAJB1, DNAJB4, DNAJC7, DST, DYNC1H1, EIF4G2, FAM3C, FDXR, FH, FKBP4, HSBP1, HSPA1A, HSPB1, IDH3A, IDH3B, ISYNA1, LIG1, MT2A, MTHFD1, NLN, NOSIP, NPEPPS, ODC1, OSBP, P4HA2, PBK, PDS5A, PNP, PPP1R10, PRDX5, PREP, RABGGTA, RING1, SARS1, SERPINH1, SLC29A1, SNRPG, SRP54, SUMO1, SUPT16H, TTC4, TTLL12, TUBB3, UQCRC2, XPO1, YJU2
